Gene lists read by software from the paper's tables and supplementary files (Rummagene). Names were converted to human gene symbols, whatever the organism studied; row order is not kept.

Genes (5): ATP4A ATP4B CTSE GAST PGC
Column: gb-2008-9-5-r81.nxml--Gene
Caption: the gastric glandular epithelium have been selectively deleted or inactivated during monotreme evolution (Figure **1**)  Summary of genes implicated in gastric function in platypusATP4AATP4BCTSEGASTNGN3PGAPGCGIFCYMP

Paper: PMC2441467
